Gene lists read by software from the paper's tables and supplementary files (Rummagene). Names were converted to human gene symbols, whatever the organism studied; row order is not kept.

Genes (175): G0S2 KRTDAP HLA-DQA1 PLVAP NKG7 DSP HLA-DRB1 FCER1G MFSD12 IFI27 TFPI CD69 CDKN1C DCN CST7 S100A9 IGFBP7 HPGDS C1QC PTGDS LMO2 RNASE1 LGALS7B COMP CALD1 MYH11 PLP1 KRT6A KRT15 S100A12 COL3A1 KRT14 C11orf96 SBSN MS4A2 IL1B KRT6B HPGD RGS5 FTH1 SFN PMEL CCDC50 KRT5 C1QA PLA2G2A VCAN KRT19 FCN1 LTB SERPINA1 HBA1 HBA2 CD74 ACTA2 CLDN5 CD79A CTSG PRF1 TYROBP HLA-DRA KRT10 CCL3 CTSS CXCL14 UBB HBM NCOR2 GPM6B CXCL8 PMP22 IL32 CPA3 DCT RAMP2 PPFIBP1 CHI3L1 CCL21 KRT2 PLD4 COTL1 ALAS2 CXCR4 TAGLN GATA2 TPSAB1 ITM2C MNDA DMKN IRF7 CYB561A3 FCGR3A DCD SLC12A2 IRF8 TIMP1 VWF PERP CA1 APOD KRT16 MMRN1 LST1 GZMK MYL9 CD52 CD37 S100A2 CHI3L2 CCL5 TYRP1 HLA-DPB1 GNG11 SPARCL1 PIP TPSB2 PECAM1 CALML5 FOLR2 GZMH COL1A2 LYZ CD79B ALOX5AP MUCL1 HBD SFRP4 ACKR1 FGFBP2 PLAC8 S100A8 MMP1 ANXA1 LGALS3 MZB1 HLA-DQB1 GNLY SNCA COL1A1 AHSP SFRP2 CD3D CFD SELENOP HBB SCGB2A2 AIF1 QPCT TFF3 GZMA IL7R FTL KRT17 GZMB CAVIN2 CCL18 AZGP1 TPM2 MLANA AQP5 CCL4 SCGB1D2 COL17A1 HLA-DPA1 MS4A7 C1QB AQP1 JCHAIN FN1 LUM LYVE1 MS4A1 KRT1 TPM1 MT2A
Column: 41467_2021_27801_MOESM5_ESM.xlsx-Sheet1-Gene
Caption: landscape of the site for DFUs, we performed focused analysis on single-cell profile of 94,3**2**  Dataset 2

Genes (113): MYH11 IGF1 SFRP1 SPARC MMP13 CXCL1 STMN1 COL12A1 COL23A1 KLF5 CHI3L1 ATP5MG TUBA1B UBE2S ALDOA TGFBI RPS17 SFRP4 APOD CFD COL1A1 THBS4 OLFML2A CENPF PRG4 CXCL12 MT-ND5 FBLN1 FGFBP2 TNC DCN PCSK1N H2AZ1 APOE TOP2A LEPR MGP MT-ND1 IGFBP5 COL18A1 CCL19 MT-CYB IL11RA ECRG4 MMP1 FOXD1 ACTA2 RAMP1 COXFA4L2 CXCL8 TUBA1C MMP3 WIF1 SFRP2 RACK1 F13A1 CPE CTSC NR2F2 SELENOP RARRES1 MT-ND4 COL5A2 TNXB MT-CO1 SPARCL1 CFH MYL9 CD9 PI16 TXNIP DEPP1 ANGPTL1 FTH1 SLPI IGFBP6 MFAP5 CCL20 C11orf96 PTTG1 CCN5 ELOB MT-CO3 MT-CO2 C7 TAGLN COMP TIMP3 CD55 FBN1 ANGPTL7 PLA2G2A ID1 TPM2 IGFBP2 SELENOM RGS5 HTRA3 POSTN GSN SPRY1 ATP5F1E MYOC C3 MT2A ITGA6 APCDD1 PTN MMP11 CHI3L2 PTGDS MT-ATP6 ASPN
Column: 41467_2021_27801_MOESM7_ESM.xlsx-Sheet1-Gene
Caption: and those who failed to heal them (Healers; n = 7, Non-healers; n = **4**)  Dataset 4

Genes (156): TIMP1 GNG11 LGALS7B LUM ACKR1 COL1A1 IL1B PROX1 MYH11 KRT6C MMRN1 IFI27 TUBA1B MLANA COL12A1 RAMP2 HLA-DPA1 CENPF AQP5 DUSP2 KLRB1 KRT1 MBP SCGB2A2 MKI67 ASPN CCL5 CXCL8 SFRP2 KRT10 KRT16 IL7R CFD GNLY FN1 HLA-DRA TPSAB1 QPCT LY6D TFF3 PTGDS MPZ DCD KRTDAP NCOR2 CTSG CCL3 KRT5 AIF1 GPM6B POSTN SELENOP CD74 TYRP1 PLP1 UBE2S NR2F2 DCT TFPI TPM2 CAVIN2 KRT7 KRT2 TAGLN CDH19 KRT14 CALD1 LTB NKG7 TOP2A CYB561A3 MS4A1 CPA3 GSN FBLN1 CD79A VWF PMEL VWA1 COXFA4L2 HLA-DPB1 CRYAB S100B CXCL14 SERPINB1 HPGDS HLA-DRB1 XCL2 PLA2G2A COMP C1QA C1QB RGS5 GZMA APOE PIP SOX18 COL3A1 PPFIBP1 STMN1 S100A8 HPGD C1QC CD14 KRT6B KRT17 NRXN1 KRT6A IL32 MS4A2 JCHAIN CCL21 KRT19 TPSB2 H4C3 RNASE1 DSP SRGN CALML5 C11orf96 S100A9 PMP22 CD69 LYZ APOD PLVAP AZGP1 AQP1 DMKN TNC PECAM1 XCL1 FTL CLDN5 MUCL1 PERP H2AZ1 S100A2 CCL4 COL1A2 CD52 MYL9 MFSD12 ACTA2 HLA-DQA1 PTPRC LMO2 CXCR4 LGALS3 CD37 MMP1 PTTG1 SCGB1D2 MITF GATA2 DCN
Column: 41467_2021_27801_MOESM6_ESM.xlsx-Sheet1-Gene
Caption: 14 sub-clusters, representing different molecular states or subtypes of fibroblasts (Fig. 5a, Supplementary Dataset **3**)  Dataset 3

Paper: PMC8748704
